Gene lists read by software from the paper's tables and supplementary files (Rummagene). Names were converted to human gene symbols, whatever the organism studied; row order is not kept.

Genes (12): CAV3 CRK MAP2K3 MAP2K5 MAPK13 MYBPH MYH6 MYL10 MYL3 MYMK PDLIM3 TNNT3
Column: ijms-21-05573.nxml--Gene
Caption: 6 (PREMIER Biosoft, CA, USA). The details of the primer sequences are listed in **Table 2**  Primers used for quantitative real-time PCRβ-actinMyoGMyoD1MYHCPDLIM3MYBPHMYL10MYL3TNNT3MYMKMAPK13CAV3CRKMAP2K3MAP2K5miR-3525U6

Paper: PMC7432556
